Paper: PMC9695510
Gene lists read by software from the paper's tables and supplementary files (Rummagene). Names were converted to human gene symbols, whatever the organism studied; row order is not kept.

Column: ijms-23-13892.nxml--Receptor
Caption: the inhibition of S1PRs signaling may provide clues to suppressing various allergic inflammatory diseases. **Table 1**  Locations and roles of S1PRs in allergic inflammationS1PR1S1PR2S1PR3S1PR4S1PR5
Genes (5): S1PR3, S1PR2, S1PR4, S1PR1, S1PR5
